Paper: PMC10536800
Gene lists read by software from the paper's tables and supplementary files (Rummagene). Names were converted to human gene symbols, whatever the organism studied; row order is not kept.

Column: pharmaceutics-15-02242.nxml--Run
Caption: the concentration of phospholipid, and X3 representing the concentration of ethanol (Table 1 and **Table 2**)  Compositions and responses of ILEP formulationsX1: Concentration of Propylene Glycol (%)F1F2F3F4F5F6F7F8F9F10F11F12F13F14F15
Genes (10): ATP5PF, F10, F11, F12, F2, F3, F5, F7, F8, F9
